Paper: PMC6853320 (part 2 of 3)
Source: Rummagene, which extracts columns of genes from supplementary tables. Genes are given as human symbols even where the study used another organism, and not in the table's order.

Column: pone.0224891.s005.xlsx-Table_S2_In_Burkhart_and_dogs-Unnamed_1
Caption: global human platelet proteome of 4,116 proteins reported by Burkhart et al. 2012 [15] (**S2 Table**)  Canine proteins also reported in the global platelet proteome.The 1,593 proteins found in both the dogs and in the Burkhart et al. 2012 global platelet proteome. The proteins are listed A-Z. Splice variants are in italic and 1 peptide identifications (n = 392, 24.6%) are marked in red.(XLSX)  Click here for additional data file
Genes (1299): ACTR1A ITPR2 EGF CCT3 PPIH MAN2C1 ERLIN2 AMBP PTBP1 UBE2N ITGB3 PSMC1 FGR PSMD4 PFDN5 ACTN1 ENPP4 RAB10 COPA RPS21 DNAJA1 VAPA CAT NSF LANCL1 GALM STOM UROS C1S RPN2 SUCLG2 THTPA GLRX ARHGEF2 C5 F11R HPSE MAPK14 UBA3 MAP4K4 HNRNPAB LGALS1 LRRC59 CA2 PGRMC1 PCBP1 TXNRD1 ILK ESD NACA CYB5A CTSB PTP4A1 EIF3F RAB8B ATP6V1E1 ACO2 RAC1 SEPTIN9 CD151 FKBP4 MAT2A MGST3 CLEC3B PDCD10 PPP6R2 PPID DDB1 GPD2 SERPIND1 PNPO FGA PTPN11 PSMB6 HNRNPR F13B FYN PRDX6 HPRT1 TNIK LTF TTR RAB14 RBP4 AK1 SKAP2 FGD3 GALK1 LRRFIP2 DPP9 EPDR1 XYLT2 HSP90AB1 SH3GLB1 IDE RUVBL1 CRYZ GNAI3 ACAA2 PTGR1 CBX3 ATIC UBA6 NIF3L1 ANKFY1 C7 GOT1 PLOD1 LCP1 PPBP SLC16A7 VDAC3 LMAN2 MDH1 HSD17B10 PIK3R1 PAFAH1B1 TMT1A CAPN5 APPL1 PDIA3 SNX9 HSPH1 ATXN2 DNPEP ARHGDIB LAMTOR1 ADSL BZW1 ACTG1 SPTLC1 TFPI ACP2 CLIC1 PSMB9 IPO9 KLC4 GPX3 ADH5 TRAPPC10 FNTA PSMB4 GSTK1 PPP1R2 SLC44A2 CYB5R3 EIF3J EIF4G1 ATG2B PDE5A AFM ANKRD13A ENOPH1 EPS15 DYNLT3 FKBP1A ACTR1B EHD4 PRPSAP1 MAN2B1 CRLF3 SDF2L1 NNT SYTL4 ALDOC VDAC1 PLEKHO2 PPP5C CLINT1 WAS MTM1 AP2A2 MAP2K3 PDLIM7 HSPB1 YIF1B IDH1 CHMP6 YWHAB SKP1 PRKACA STXBP3 STIP1 FLOT1 CPNE3 CD9 AIMP2 MTPN ATP6V1H BPGM PDIA4 SNX27 PSMD7 EHD1 UXS1 NAGK SHPK PITRM1 MRI1 HIF1AN UBXN1 SUSD1 CAPZB TPM4 TXNL1 PMM2 ARPC1A AP1G1 PPP1CB TUBB3 UBE2L6 ISYNA1 CDC42BPB AGL SH3BGRL3 GNPNAT1 RGS19 LTA4H PHB1 PSMD3 PAFAH1B3 TRAPPC6B SHC1 TXNDC5 PDCL3 CLIC4 PDCD5 FN3K LXN VPS4B FADD PLTP MT-CO2 GSK3B TUBB6 KIF2A PDXK PGK1 PDIA6 NUDCD2 ITIH2 DPYSL2 PSMD10 SGTA TIMP1 GPI EIF6 PDHB VPS37C FLAD1 ITGB1 GYG1 CFD CALU KRT2 GNA13 GSTO1 SPTB VDAC2 UROD ANXA7 GFUS ARF3 MOB2 PURB GGCT UBE2M SKIC8 SEC23A GATM MAN2A1 NIT2 OSTF1 NUDT5 PLP2 SUGT1 MYH10 EXOC3L4 CTSA APEH CCT5 PSMC3 PSMD2 SLC44A1 VBP1 PEAR1 GLA ADA ITIH4 TBC1D24 PCCB CLYBL KPNB1 PSAP VCL FBLN5 EEF1B2 PPP2CB CARS1 BCAP31 LACTB2 ACBD3 BCAT2 MCU NCKAP1 AKR1E2 MACF1 PGAM5 CLASP1 RNASE4 CD99 VAV1 LCP2 SERPINC1 HAGH ADK TGFB1I1 ATG5 AHSG GFPT1 EHBP1L1 TPD52L2 STX4 EIF3D CAPZA1 RPN1 ECI1 PARVB PTPN12 DYNC1LI1 FN1 ESYT1 ANXA11 LGMN DSTN APOC3 CBFB ATP6AP1 SH3KBP1 SERPINH1 COPB1 SLC25A11 HADHB TUBA8 DERA HSPA4 PYGL PSMD1 HECTD3 ATL3 SORD PPAT MAPRE1 CMPK1 ANXA5 NRAS RNH1 VPS18 SNX2 STUB1 PDGFB BTK TUBA1A UGP2 PIN4 UBE2L3 QDPR CORO1C EIF4H AASDHPPT PLSCR3 ACTBL2 CPT2 EEF1G DCTN1 RALB PPP1R14A DCTN3 PAIP1 F13A1 GLRX3 ACAT2 EZR PIP4K2B GNAQ USP5 MTAP USP47 SLC25A3 RPS27A GUK1 RHOA PLXDC2 EIF5 XPO1 ATP5F1A HOOK3 PEPD GCLM ARMCX3 CNP JAM3 TAOK3 APIP MTHFD1 PDIA5 BSG ATP6V1A PSMD12 RRAGB APOE LPP AP2A1 DPP7 CRK PPP1R12A ABI2 TRPC6 PLG EPB41 SSR4 AMPD2 AIMP1 ATP6V0A1 OSGEP VARS1 HSPA5 RAB8A COPS8 CFB EIF3A NDRG3 USP9X ZYX RAP1A SERPINF1 RABGGTA ABAT GDI1 ABHD16A P2RX1 ATP2A2 AHCY STK38 COPS3 NLN AP2M1 CAPNS1 SPTBN1 DOCK10 PTGS1 SLC25A6 PXK EXOC4 ACOT7 RAP2B CSK CPB2 TTLL12 TST EIF2S1 ST6GAL1 RAB2A EIF3B TIMP3 GMPR POFUT1 PRKCSH EFHD2 CDC37 G6PD HSP90AA1 FLII TPM2 GLOD4 PPIL3 KARS1 TNFAIP8 RASA3 PPP6C MAPRE2 ACLY SPTAN1 PTRHD1 VAMP3 ALDH9A1 HPX CD109 PIP4K2A MTSS1 OLA1 SCRN3 SCP2 ATP1A1 TOR4A LAP3 DNAJB6 TPI1 UNC45A ADAM10 SEPTIN11 YOD1 PDLIM1 TSNAX RAB1B CAMK1 MYL9 ACTN4 CASP6 ANGPT1 NUTF2 TKT DENR PAK2 TNPO1 FLNC GSS NAPA WDR44 DYNC1I2 TLN2 TIPRL GNA11 STRAP PRMT5 PEBP1 CACYBP EIF3L GSK3A AP2B1 DAAM1 HSP90B1 CRYL1 DBNL MYCT1 RAP1B IMPDH2 RUVBL2 PMPCB GLB1 GUCY1B1 CLEC11A PSMA7 TUFM PRDX5 KIFC3 ARHGAP1 TSPAN14 PTPRC TNPO3 TMBIM1 H2AZ2 SLMAP GPD1L SLC3A2 SDF2 CHCHD3 PSMA3 FCER1G ATP2A3 MCTP1 SERPINA1 PSMB7 ARPC2 LASP1 ACYP2 PSMB3 MTDH VKORC1 TP53I3 METAP2 C1R AP1B1 UMPS ACYP1 IMPA1 S100A8 HADH CSNK2B SFXN1 FGB PSME2 ACO1 SDHA DDOST PACSIN2 RAB5B PTGES3 APOH STAT5A GLUD1 LY6G6F RANBP1 IDH2 CD63 LTBP1 HSPA8 APOA1 PRKG1 RAP2C RAB30 NBEAL2 CDC42 EPHX2 FYCO1 SLC27A2 GMFG RGS10 COPG1 ECM1 FERMT3 RILPL2 ATP8A1 ARPC4 RNPEP PREP DOK2 NAE1 MAPK9 EIF3E NIT1 PPME1 PSMA2 ATP5F1C SQSTM1 PSMC5 DYNLL2 CDK5 CIB1 FHL1 ACOX1 PFKL PPIF TMEM109 DNASE1L1 ETFB AP3M1 TWF1 TRADD HNRNPH3 MLEC HSPD1 CD40 TGFB1 STX12 AP1S1 GNB1 DGKQ UBAP1 PHB2 MYD88 CLU CA1 ALDH16A1 BTD ARPC1B ADSS2 HYI RAB1A PFDN2 RARS1 IPO5 YARS1 ABHD14B VAMP7 HNRNPF FDPS IQGAP2 TXNDC9 ARIH2 MYL6B RRAS FKBP15 GP9 NANS VTI1A TOM1 MAVS RPS3 CHMP4B PPP2R2A DLD VCP SND1 ZDHHC20 THBS1 NAP1L4 C1QBP CD47 ACY1 XPO7 DNM2 CNN2 SERPINF2 PNKD KALRN PSMD9 NME2 AP3B1 DCUN1D1 SIAE AARS1 GNS PURA TXNDC17 ERP44 ACSS2 LAMTOR2 EMC1 RTN3 SERPINB1 UBE2V1 RTN4 IL18 FAT2 DCXR ACAP2 VTN CANX VAPB MEMO1 EFR3A ICAM2 AZGP1 PKHD1L1 GNAI2 GET3 HABP2 HNRNPA2B1 TUBB1 WARS1 ACTR2 CAP1 VWF PPIA ARHGAP18 TMCC2 CCT2 CD226 CYRIB MVP AP3D1 TRIOBP BDH1 CHMP2A NAA10 GNAZ PRKCD HEXB STRN DPP3 AKT3 SCAMP1 RAB13 ACAA1 EIF2B1 RASGRP2 MBP CFL2 ARHGDIA RSU1 PPM1B WBP2 ARL8B TMEM9B PYGB HCLS1 ABCE1 PKM ABI1 NT5C2 BLVRB PSMC6 WIPF1 ZZEF1 TIMP2 HEXA ARPC5 TMX1 DOK3 FNBP1L BCR ADCY6 SLC2A3 STK4 RAB21 STAT3 HSPE1 SLC25A5 RGS6 BAX MFSD2B CEP170 CPNE1 VAMP5 ATP6V0D1 F2RL3 HSD17B4 STXBP2 GRB2 UGGT1 AGT CORO1A MDH2 GANAB STIM1 FAM89B ENO1 TUBB MYLK NME1 SRI B4GALT1 DDX3X SEPTIN7 FAM177A1 GSTP1 VAV3 PSME1 EIF4E MAP2K2 TRAPPC3 CYFIP1 PECAM1 APRT THOP1 RARRES2 BLMH GMPPB UCHL3 PFKP CIAO1 ENO3 PGD PSMB2 NMNAT3 PRKCA HK1 CD44 PCMT1 GUSB SPR HNRNPK DNM3 GNPDA2 PSMC2 LCMT1 DOCK5 SUCLG1 HYOU1 HDHD2 GEMIN5 SPTA1 PHKB CFL1 COPE PSMD5 CIAPIN1 BROX DTD1 PGLS PPP2R5D KPNA6 UBE2K PRDX1 AP2S1 SNX6 DHRS7 UBA1 PDCD6IP NPEPPS GNAS BID GABARAPL2 NAGA PPM1F MSN FN3KRP ACTA1 DLGAP4 ARCN1 AHSA1 PSMD13 TBCD CAD HSPA4L FHOD1 PSMD11 ITGA2B PPP1R14B DNAJB11 PPCS PSMD14 COPG2 PPP6R3 RHOG INPP5D YWHAQ CTDSPL XPO4 MAT2B AP1S2 PDCD6 DIABLO RAB4A SH3BGRL PTK2 DAPP1 CA13 SLC4A1 GNB5 MYL1 FAM3C EIF4B MARCKS ESYT2 SUMF2 PLXNB3 TTYH3 PSMD6 RPLP2 RAB11B IGFBP6 TBCB PLCG2 C4BPA UBR4 SKIC3 ATP6V1D PABPC1 UBASH3B LYN LDHB CAB39 STK3 STAMBP GRK6 TATDN1 ACTA2 BANF1 FGG GLUL NAP1L1 SEC13 CTSC PACS1 PDLIM5 RAN RAB5C PPP3CA DIAPH1 TFG SIRT5 DYNC1LI2 ATP5F1D FASN VTA1 PSMB8 MAPKAPK3 RDX ACADS ALDH6A1 PRPS1 EIF3H STX2 ASAP1 PRKAR2B GRHPR WDR37 STAT6 CSE1L PSMB1 GDI2 GNB4 NAPG TUBA4A DBI PLEK CCT8 RPE CDV3 PPP1R3E PGM1 CALR EIF2A WDR13 POGLUT1 SYNE1 PGM2L1 GNB2 TAGLN2 BRCC3 NCK2 NHLRC2 GALK2 TPM3 LOXL3 WDR1 CASP3 COPS7B PARK7 CTSD COPS5 PPIB ETF1 ALB ADPGK DDX1 ERAP1 DLG3 ACTN2 OVCA2 PA2G4 P4HB MOB1B TPP1 EIF3M GOT2 ANXA6 BPNT1 PPP2R5E SERPINE1 WNK1 RAP1GDS1 ABRACL DARS1 PPP1CC PHPT1 NUB1 SOD1 PMVK ATP2C1 PPP2CA GALNT2 AP1M1 SNX4 RENBP ATP5F1B SYK RAB7A GSPT1 AKR1B1 GK FTH1 SELP PPA2 DAP VASP RALA IQGAP1 NLRX1 CAND1 LIMS1 GLB1L PNP COMMD9 MMRN1 YWHAE IGFALS CMIP ITGAV IMMT GYS1 SLC6A4 TBCA GP1BA CNPY3 ANO6 CAPZA2 CUTA PPP3R1 CNDP2 COTL1 ANXA4 EFNB1 C3 KRT10 TPM1 TAPBP HPCAL1 EEF2 RAB11A BIN2 ATG3 CLTC FHIT EIF4A1 ATP1B3 SNF8 AGA EIF3K NPC2 RNF170 UBE2V2 PRKAA1 SCAMP3 STK24 EIF2S3 AK2 VPS35 DNM1L FABP5 CDS2 RANBP10 ALAD LAMP1 LRRFIP1 DCTN2 BIN1 COPS2 HECTD1 CAPN1 RPS4X CRKL CALM1 ELMO2 NID1 STX11 TCP1 SEPTIN6 GMDS SRC PRKCB VPS25 DNAH2 UFC1 MAP2K1 RGS18 EDF1 EIF3I GPX1 SDCBP ERP29 AAGAB CP CBR3 INPP1 PSMA1 EIF5A SHMT1 COPB2 PRKAR1A ASAH1 MPST KRAS SERPINB9 CMTM6 DNAJB1 CSDE1 OXR1 NHERF1 GBA2 ARSA MGAT1 PLOD3 COX5B AKR1A1 M6PR UBE2O SUMF1 USP14 CASS4 RHOF PTPRJ PTPN6 EMILIN1 ATG4B LMNA PPIL1 PLCB3 GLG1 GLO1 COPS6 ITGA2 SRGN RAB27A GSR ADPRS TARS1 MICAL1 NUDT3 CPPED1 UNC13D ACAT1 ATP6V1B2 HUWE1 SPP2 CAB39L LAT XPNPEP1 FLNA LSM2 MPI RAP2A NUDC VPS29 CYC1 WASF2 TPT1 TAF15 PIN1 PGM2 ACTR10 CXCL12 GFOD1 SLK VPS26A EHD3 ETFA DNAH12 SNAP23 ST13 PGAM1 OXCT1 CD37 GAPDH TBC1D13 CYFIP2 GP6 YWHAG PPP1CA SCRN2 SRPRB CELF2 PROS1 SERPINA4 HERC4 SCPEP1 VAMP8 GMPR2 EFEMP1 TJP2 FERMT2 TUBAL3 EIF4A2 REXO2 CS GC MYL6 B2M OTUD6B STMN1 DYNC1H1 PCBP2 NID2 CKAP5 RAB18 EML2 ESAM ACSS1 F5 SHMT2 TMOD3 PSMA6 DCTN4 CCDC25 IPO7 PITPNB PGRMC2 CD84 SNX1 TBXAS1 SORT1 HARS1 MYH9 HNRNPH1 NSFL1C FBLN1 FH NUDT2 ARRB1 YWHAH YWHAZ SOD2 SERPINE2 TSPAN9 KNG1 NARS1 PLBD2 HINT1 DHRSX DOCK8 CD38 ECHS1 GP1BB ELOC FKBP2 VPS28 PCBP3 CAMK2D HSPA9 PLS1 PRKAG1 APP DDX6 ALDOA MAPK1 GSN ENDOD1

Column: pone.0224891.s006.xlsx-Table_S3_CAPS_proteins_R1-Table_S3_CAPS_proteins
Caption: A total of 693 CAPS proteins were identified (**S3 Table**)  CAPS proteins.The 693 proteins found in at least 2/3 dogs with a stim/control ratio ≥ 2. The table is divided into proteins found in both the soluble and the pellet fraction (n = 144), proteins solely found in the soluble fraction (n = 360), and proteins solely found in the pellet fraction (n = 189). They are further sorted based on highest to lowest MS1-abundance. Fifty proteins (7.2%) total were identified with a single peptide.(XLSX)  Click here for additional data file
Genes (588): IDH1 IMPA1 PPP1CC PRSS57 KLKB1 GLB1L RAB1A ERP44 SNX9 HDDC3 CFD SPTB TFPI UBE2V2 CAPG CFL1 WAS CORO1C DAPP1 RPS27A TUBB6 NID1 HNRNPA2B1 ADSL PFDN5 BROX CAPN1 UXS1 STOM ENTPD6 CLIC1 RAP2A FABP3 FGB SDF4 SRI RAP1B APOH PDLIM1 SORD DPP7 LDHB PRKAR2B MMRN1 UGP2 TUBB HABP2 CRKL ACADS PSMD1 ALDOA ARRB1 RUVBL2 EIF2S3 PSMC6 NUDT2 CD38 GNAQ SKAP2 C5 TPT1 PPP1CB COTL1 RASGRP2 TNIK NACA CHI3L1 SERPIND1 MFAP4 VPS28 TTR PLCG2 B2M RGS18 PSMA6 SEPTIN6 EFNB1 ITGAV FABP5 FKBP2 BAX DOK3 EIF6 PDLIM5 CP AP1B1 LYZ TIMP1 TUBA8 ACTN1 HPRT1 DNASE1L1 YWHAE ATG2B ABHD14B PLAUR TUBB3 TIMP2 NIBAN2 GP1BA ESAM PTPN12 ESYT1 ADAM10 NANS CACYBP DYNLL2 GNAI2 ARSA GSN CHMP6 ABRACL LY6G6C LIMS1 PPP2CA GSS PTS MASP2 CD109 PLG GNAZ SNF8 EHD3 FGR UBE2N FN3KRP NSFL1C RAP2B NAP1L1 MYLK PLXNB3 PPIB MAPRE1 INPP1 BZW1 SKIC8 CD5L SPTLC1 AP2A1 RALB RAB2A UMPS PFDN2 NMRAL1 PSMA2 PAM CD84 NAGA CTDSPL FBLN2 PIP4K2B MAT2A NAP1L4 GOT2 MAPK9 GABARAP IGFBP4 GGCT RBP4 FKBP4 FHIT IL18 ST13 ENOPH1 CMPK1 FHOD1 ACLY TNFAIP8 GLRX EDF1 GP9 CNN2 PPIA CBFB GOT1 FERMT3 TFG MEMO1 ACTR1A PPP6C ANGPT1 GMPR2 EPDR1 SIAE ARHGAP1 GNB2 UBE2D2 STX4 AGT NME2 UCHL3 RNH1 FHL1 PSMD10 GNB5 SERPINI1 CHMP4B TRAPPC3 SRGN FSCN1 HARS1 CAB39L VASP COPA SEPTIN7 RENBP GPI TMEM9B GLG1 WDR1 ALB GNB1 FN1 UBE2M EIF3K POGLUT1 ECM1 ALDH2 STXBP2 FETUB LYN SELP ARHGAP18 LXN GPX3 CPNE3 EIF4A1 SIRT5 APOA1 ARPC5 MAPKAPK3 OSTF1 PTPN6 HPCAL1 CD40LG PIR AP1M1 SERPINA1 SEPTIN9 VAMP7 CDC37 CCT2 PPM1F TPK1 AFM DLGAP4 LAP3 ATP6V1B2 COPB2 UBR4 ATG3 EIF3I GMPPB TUBB1 PGLS ALDOC LY6G6F GYPC SEPTIN11 PPIH CAB39 HPX ALDH9A1 RAN PPP2R2A AKR1E2 PPT1 CAND1 MAP2K3 METRNL CAPNS1 GNA13 SRC HNRNPK LANCL1 F11R DCTN3 PSMA1 MAPRE2 AP1S1 TPP1 DYNLT3 CCN1 SUGT1 PRKACA CA1 AK1 PIP4K2A MVP HINT1 TWF1 PRDX3 RGS7 NHERF1 EMILIN1 ANXA5 ACOT7 PDCD10 PSMD14 RAB11A SSC5D ETFB GYPA GC DLG3 ARHGDIA AP1G1 KNG1 FN3K THBS1 AHCY SERPINF1 MAN2B1 STRAP TMOD3 WDR13 HEXA PSMB3 VPS25 TMT1A CRK CDC42 STX11 JUP CFI TAGLN2 GP1BB PRKCB ITIH2 RAB8A BLMH RAB7A LTBP1 CTSB CNDP2 SND1 NBEA PLXDC2 GSTP1 C3 SELENBP1 PRKCA PDGFB GMFG GLUD1 FAM3C ACHE PGD GLA C7 CTSD RSU1 RRAGB MTPN INPP5D PDIA6 PSTPIP1 SYTL4 NPC2 ALAD GMPR SERPINE2 EHBP1L1 AMPD2 PNP FBLN5 GDI1 GUCY1B1 KIF2A EIF4A2 RAB10 GYG1 UNC13D TUBA4A PSME1 CAPZA1 ABI1 CD47 RNASE4 SERPINA4 ADPGK GRB2 AP1S2 GLO1 AMBP CALU TGFB1 ITGA2B CAPZA2 EFEMP1 GNS ARPC2 BTK CAP1 CAMK1 VWF FERMT2 IPO5 SLC16A7 DARS1 EFHD2 FBLN1 ARPC4 VTN LMAN2 PDE5A PLOD3 AKR1B1 CCL23 KRT10 HSPA4 IPO7 TXNDC5 ACTBL2 CASP6 FGA PPP5C EIF5A IGF2 GAA STAT3 HAGH CRLF3 TAPBP MOB1B SLC44A2 UBE2V1 PTGES3 ADK PLP2 RGS10 EIF3B XYLT2 CYB5R3 RAP1GDS1 AGA APRT GUK1 CBR3 BLVRB MDH1 SERPINE1 PHPT1 ACTR2 ETF1 CLASP1 PPP3CA STK38 PAIP1 NAPA FGG GUSB PA2G4 GAPDH PTP4A1 RAB1B GNPDA2 RAC1 B4GALT1 RTN4 TIMP3 PLTP PEBP1 CYBRD1 NMNAT3 DDX3X PARVB LOXL3 ACTC1 TPI1 TBCB TXNL1 ANXA11 CLU ADA VPS26A EEF1G AHSA1 MLEC LGALS1 OLA1 GPX1 PRDX1 PSMB4 PDCD6IP COPS8 SCAMP2 BID DSTN GALNT2 TAGLN CTSZ PGK1 DCXR EML2 CTSA PSME2 CTSC PSMA7 CFB FUCA1 MYL9 PLEK PSMD5 ENO1 EIF4E MAP2K1 UBE2O UROS PURA PAFAH1B1 AZGP1 RAB27A GDI2 SH3GLB1 HSD17B10 XG RAB13 TKT PCMT1 GLRX3 ILK STIP1 GNA11 TCN2 DYNC1H1 ATP6V1A ATP1A1 LCP2 CORO1A EIF2S1 DTD1 ARPC1B F5 PADI3 PSMD13 PPBP THBS4 ECHS1 RAB14 MAPK14 MICAL1 SERPINC1 NRP1 GP6 HEXB GCLM FGD3 C1QC NCK2 PPIL3 ITIH4 GNPDA1 CA2 CD44 NQO1 STK24 HPSE RAB4A SERPINF2 PCBP1 PYGB AHSG PSMD3 PRKAG1 F13A1 PRDX5 FTH1 DBI RHOA NRCAM GSR CSNK2B LRG1 DOK2 CBX3 ADIPOQ SHMT1 CPNE1 PPP1R11 MAPK1 PROS1 PSMB1 VPS29 PPIC DCTN4 GNAS RAB5C

Column: pone.0224891.s011.xlsx-D2_Soluble_D2S-Gene_Symbol
Caption: Protein raw data files.All protein raw data files generated from Dog 2 (D2).(XLSX)  Click here for additional data file
Genes (928): CORO1C MDH2 DYNLT3 EIF4B CLTC PPIL3 PSMB1 LACTB2 CRK PTS TTLL12 RAB7A AFM DUSP7 ADSS2 CPB2 PPIP5K1 TPP1 PARVB SELP BAX ADK IGFBP6 PRKAR2B BROX EIF4A2 SKIC8 ACTA1 CPPED1 SEPTIN9 VPS35 MFAP4 FHIT HSD17B10 RGS19 CRYL1 MEMO1 VPS28 GABARAP UBE2D2 HDHD2 PPP1CA VWF BIN2 PEPD FGR CDC37 SERPINB13 ETF1 RAB4A CD109 TPT1 ACY1 NUDT2 EEF1B2 IGF2 AHSA1 KALRN RAP1B CHML ESYT1 ALDH9A1 PAK2 MAPRE1 BPNT1 FN1 OSTF1 APOA1 OLA1 CALR CIAO1 PDIA6 LCMT1 ESAM SERPINI1 FCSK EIF3J EXOC4 SYK SUGT1 NAGK YWHAH ENO1 ETFB HSPA2 ISYNA1 TIMP1 AGT LGALS1 FTH1 TXNL1 HYOU1 PTPN6 RASGRP2 MSN SERPIND1 PSMB7 PPBP PACSIN2 AIMP1 UCHL3 NUDC USP5 GOT1 TIMP2 GMDS NSF PRSS57 YWHAG HDDC3 TUBB6 LOXL3 COCH UROS PPM1B FH SUMF1 GLA LCP1 CMPK1 DHDH GLRX SYTL4 BLVRB NUDT3 AGL VASP EIF3E SPP2 AMBP VARS1 PFKP TTR SUCLG2 RPE SLK HNRNPK APIP ARPC1B ARRB1 S100A8 ACTN4 FBLN1 CAND1 GALK2 EIF6 CELF2 GAA TP53I3 CPNE3 ANXA5 PIP4K2B UMPS USP9X PPP1CB GNS NAP1L4 PGK1 MYL6 USP14 ITIH2 PPP6R2 LXN SERPINB9 PPP2CB TPM4 ADA APOH PAFAH1B3 ALDH16A1 PLG NIBAN2 TJP2 CNDP2 CASS4 DARS1 STRN COPS7B SRGN HEXA ALB IL18 LDHB ACAT2 HPCAL1 PSMB8 ANXA4 CYB5R3 HIF1AN ACAP2 SERPINF1 PRDX6 COPS8 DPP3 TUBB EIF3K DOK2 ATG3 PTGR1 SIRT5 GNPNAT1 CCL23 RAC1 PRKACA TPM1 PPIF AZGP1 GMPPB EHD3 DNM2 ATXN2 GNB1 PSMA3 EFNB1 MPST PPIH TIPRL ANXA11 METAP2 RAB14 CAPNS1 TLN2 PSMB6 RPS27A ST13 EIF3F PSMA2 ACTBL2 PLTP HADH DNM1L ENOPH1 TXNDC5 TXNRD1 STK3 DCTN3 ACOT7 RNPEP PRKCSH SERPINE1 NUTF2 UNC13D PTP4A1 DAPP1 C1R F5 CFB FLNC TCP1 ADPRS SEPTIN7 IQGAP2 THBS1 ATP6V1H HNRNPA2B1 SORT1 NUDCD2 DOK3 CAP1 GSS PNP CFI LMAN2 SNX9 TWF1 NCK2 NRP1 CA1 MPI STAT5A GLRX3 RASA3 XPO7 GRB2 ARHGDIA INHBA LRRFIP1 EPHX2 PGLS CCT5 MTHFD1 DLGAP4 VPS26A GLUL RAB8A GOT2 MDH1 F13A1 METRNL EIF4EBP1 CASP3 VBP1 G6PD GLB1L CAB39L VPS29 PSMB9 PDIA5 ALDH2 ARHGAP1 CCT8 AARS1 ENTPD6 UPP1 F11R EIF4H AK2 VCP TPI1 HEXB PDIA3 DDAH2 PSMA7 ATP6V1B2 GFUS LYN TNPO1 SERPINB10 TAGLN NAPA CARS1 UBXN1 LANCL1 NT5DC1 TST NIT2 PSMA1 CCT2 NCCRP1 PAM CKMT2 SHMT1 CTSB ADIPOQ RAP1GDS1 PCMT1 ARHGAP18 VAV3 CAT NHERF1 CRKL GATM SNF8 TRIOBP ACSS2 PDCD10 PYGB NSFL1C COPS2 MIOX GDI2 PURA RDX RBM8A PPP2R5D MMRN1 PA2G4 EEF2 GYG1 APOE PIN4 PFDN5 NID1 EMILIN1 PGM2 AGA CTSZ RSU1 BANF1 SORD WNK4 PROS1 PDCD6IP PSMB2 AKR1B1 ACADS DPP7 SH3BGRL HNRNPAB YWHAQ NID2 CYRIB BLMH GUK1 CAB39 DPYSL2 GALM NME1 DCXR STXBP2 SH3BGRL3 CD84 GSN XPNPEP1 CP PPIC VASH1 CNN2 PIN1 THOP1 MID2 HSP90AB1 KLKB1 TXNDC17 SEMA4C PSMD5 WAS SKP1 PPP1R11 CAD RGS10 NAA10 ABAT TNFAIP8 FBLN5 GUCY1B1 HSPD1 PGD ENO3 COPG2 BRDT GLO1 NAGA TUBA4A PTGES3 ATP5F1B ECM1 GPI ATIC PGM1 FN3KRP DCTN2 LCP2 DIAPH1 RHOA FABP3 IPO5 ACTR1A CDC42 BTK CD40LG EIF4A1 HPRT1 B2M IQGAP1 FETUB RAB11A CTSA CORO1A SRI C7 FN3K DYNC1I2 AHCY CDK5 DIS3L2 PEAR1 STMN1 SCP2 MAPRE2 TAOK3 USP47 PDIA4 NUDT9 PPP1R14B PSME2 ARPC2 FYCO1 PRKCB PDLIM5 CBX3 IDE ARPC1A P4HB C1QBP ADH5 GSTP1 GGCT IGF1 UBE2O CD5L TFPI GPX3 SGTA KNG1 HPSE CRYZ SOD2 EPS15 MYL6B DDB1 HYI STIP1 TKT ACTL6A MAPK14 OXCT1 ECI1 FERMT3 PMVK ENDOD1 PPP1R2 ATAD5 GPX1 TBCD UBA3 SLC4A1 LTA4H ATG2B WBP2 UBE2V2 MAN2A1 ITGB3 UGP2 SERPINA4 MICAL1 SPTAN1 YWHAB EIF5A TUBB3 PMM2 PADI3 TPM3 DBNL VTI1A EIF5 RAB1B PSMD2 CBFB TARS1 BIN1 CD44 PPT1 NUDT5 SH3GLB1 SRC AK1 NME2 PLXNB3 TBC1D24 CCT3 PPAT ANXA7 FDPS MAP2K1 PEBP1 ESD ABRACL PCBP1 FKBP4 ARSA GC HSPE1 PSMD14 PSMA6 MAT2B UBA6 DIABLO FERMT2 FKBP2 GALK1 BZW1 MYL9 EML2 TPM2 PSAT1 PIP4K2A SEPTIN6 FGB CS PRDX5 GAPDH PLS1 HSPA8 RAB2A PSME1 ANXA6 ALDOC AP1B1 EIF3B MYH9 LY6G6F PKM CDV3 GNPDA1 NMRAL1 MAPKAPK3 HARS1 PSMB4 UROD RANBP1 IDH1 ACLY PPP6C GET3 BPGM PABPC4 ACO2 SSC5D CTSD PPIL1 ETFA DCUN1D1 IGFBP4 MYLK ERP44 NPEPPS VAPA EHBP1L1 YOD1 PPIB GUSB SERPINA1 IMPA1 F13B TRAPPC10 ALDOA FKBP1A CPNE1 FHL1 MST1 EEF1G PSMD10 TUBB1 UCHL1 CRLF3 PSMC1 PSTPIP1 PDS5A GP1BA PXK PLOD3 B4GALT1 EIF2S1 PGLYRP1 CAPG ACSS1 TFG FSCN1 EIF3L CYTH1 COPS6 CA2 CHI3L1 NQO1 PLCB3 RNH1 XYLT2 GNB5 FLAD1 FLII DYNLL2 CASP6 VAV1 PGM3 PHPT1 FHOD1 CAPZB PTPRD GSR GNPDA2 DLD EMC1 ACTN1 HK1 PAFAH1B1 GLB1 OXR1 WDR1 UBE2L6 GALNT2 PLCD3 CLIC4 NUDT1 NAE1 RAB1A CHD5 UBA1 HSPA5 PLAUR ERP29 PPIA ACYP2 RNASE4 APEH QDPR EPDR1 CLIC2 KRT10 SH3KBP1 LIMS1 CUTA JUP CFL1 PDLIM1 KIF2A PRDX1 NANS DBI IDH2 DNAH2 AHSG NPC2 PRMT5 GANAB XPO1 PGAM1 INPP5D YARS1 MAN2C1 GMFG LTF ANKRD11 F10 MRI1 GLG1 MAP2K3 HSP90AA1 PPP2R2A KPNB1 MAPK1 FABP5 PSMD9 GSPT1 CSNK2B SEC13 NRCAM TPK1 UBE2N INPP1 SELENBP1 EIF2S3 TAGLN2 LASP1 CAMK1 PPM1F HSPA4 RUVBL2 PTPN12 PFDN2 SUCLG1 TATDN1 FBXO3 NARS1 FER1L6 AP1S1 PSAP RBP4 FAM3C ZYX UBE2V1 SCPEP1 ADSL GSK3B PPID MASP2 STARD5 IPO7 ATP5F1A GMPR2 TRAPPC3 NPEPL1 BCAT2 AKR1A1 CSE1L RAN ABHD14B LTBP1 CNPY3 MTAP POGLUT1 COPS3 OSGEP MLEC STK24 CLASP1 PLXDC2 FGG GP6 PTPN11 PFKL ILK VAMP7 EFHD2 UBR4 ACTC1 RABEPK BID ACAT1 PURB ACP2 SERPINC1 VTN TUBA8 SERPINF2 ACYP1 PSMB3 VPS25 FBLN2 EZR HCLS1 C5 ACBD3 THTPA CLIC1 SNX2 RGS18 ABCE1 PPP1CC SPR ACTR2 YWHAE RABGGTA ACO1 ALAD GNAI2 DTD1 GLUD1 PPP1R12A RBKS SERPINB1 GRHPR YWHAZ EDF1 HPX HSP90B1 CAPZA1 NACA PARK7 SPTBN1 PLEKHO2 PRKG1 CFD TBCB ARHGDIB EFEMP1 AP3M1 MMP24 SNX6 FLNA GLOD4 FUCA1 WDR54 ACTN2 RENBP CLNS1A ATP6V1A UBE2M SIAE ARPC4 ANXA2 TMOD3 PPA2 SPTB CFL2 GMPR PLEK MAPK9 GYS1 THBS4 HINT1 ECHS1 EIF4E GDI1 ARIH2 ATP6V1D AKR1E2 SKAP2 PIK3R1 CAPZA2 BTD PRDX3 NHLRC2 FGD3 LAP3 ARPC5 WARS1 LYZ SOD1 PREP SCRN2 WDR13 TGFB1 COTL1 HSPA9 DSTN SEPTIN11 C2 OTUD6B ITIH4 HSPH1 ADPGK PPP3CA SND1 ACHE HAGH CDC42BPB CASP7 PSMD11 PPP5C STAT3 EHD4 ACAA2 APRT STRAP VCL MAN2B1 GCLM SHPK FGA HSPA4L EIF2A NAP1L1 CALU CCN1 CACYBP PDE5A PYGL RAD23A CYB5A MTPN SERPINE2 FASN ITGA2B CLU MAT2A C3 CAPN1

Column: pone.0224891.s011.xlsx-D2_Pellet_D2P-Gene_Symbol
Caption: Protein raw data files.All protein raw data files generated from Dog 2 (D2).(XLSX)  Click here for additional data file
Genes (780): FHOD1 ACAA1 NSFL1C PSMB8 ATP1A3 COPB1 DCXR PRKG1 WAS ASAP1 CBR3 SNAP23 CCT6B SPTBN1 HNRNPK HECTD1 STRAP PSAP PSMC5 HADHB PSMC3 PRKCB PRKAR2B NID1 VAMP3 EIF3L SRPRB SUCLG1 FCSK RAB1B MYL9 MTPN TJP2 DOK2 JAM3 DBNL TPM3 EPB42 PDIA4 SLC44A2 ESYT1 GMPR EIF3I FLNA WBP2 PFDN2 EFHD2 RAB14 ACLY HSPA5 RAB4A PRSS57 CD44 PDIA3 STRN VCL PSMA3 TOM1 ANXA11 HABP2 CAPN5 EIF3M MICAL1 LAMP1 VASP PLOD3 EFNB1 EHBP1L1 ARHGDIA HARS1 FTH1 GNB1 PNP ITGB3 RASGRP2 PRKAA1 ATP2C1 RAB27A PSMB9 LAP3 AIMP2 ALDOA GNB2 RAB13 TUBA4A HSPA9 ALB MACF1 CTDSPL VAMP5 MDH1 DNAJB11 SPR EIF3A BLVRB RAP2C ANO6 LMAN2 EML2 G6PD FASN ARHGAP18 FH ADSL PSMB6 GPX1 PDLIM7 TUBB6 AKR1B1 ILK PLCG2 B2M RAP1B SNX1 IDH2 TPD52L2 DYNC1H1 CSNK2B SERPINE1 PPP1CB RGS7 PECAM1 CLEC11A DCTN3 CD9 ANXA5 STX10 PACS1 C4BPA VPS25 CDC37 ATP6V1B2 PSMC6 PSME1 ITGB1 GLUD1 DYNLL2 RGS18 PEAR1 ABAT CAPZA1 GDF11 RNASE4 DYNC1LI2 DLG3 GNAZ UGGT1 MMRN1 AP1B1 HSPD1 DERA PSMA6 VTI1A CAPNS1 PTPN12 NRP1 PDGFB MAN2C1 LOXL3 PTPN6 DCTN1 NSF ACTA1 EIF5A PDIA6 CPT2 RAB5C WDR1 CLU CCT5 HUWE1 RPN1 EXOC4 CAP1 PAFAH1B1 HNRNPA2B1 COPS7B PDIA5 HSP90AA1 MMGT1 HSD17B4 PACSIN2 EIF3F DIAPH1 FGA MCU COPB2 BCAP31 VDAC3 TCN2 F5 EIF2S1 AP2B1 YWHAE GPI ATP5F1B TSPAN9 FAM177A1 MLEC EHD4 XG RRAGB FCER1G CLTC ACTC1 WRN SNX9 AP1S1 F13B HLA-DRB1 ARPC5 VWF YWHAH CORO1A UBR4 ABI1 ATG2B RAN PRDX3 EXOC3L4 EZR DAPP1 ADA ALDH9A1 AP2A2 DOLK GFPT1 TIMP1 STK24 STK4 AP1G1 SZT2 PCCB FKBP1A PGRMC1 CYB5R3 NIBAN3 EIF4B CDC42 GYG1 NME2 COPE GMPPB EIF3K MYH9 COPS6 HSPA4 ECHS1 SLC1A4 AK1 CCT3 ALDH16A1 ARHGAP1 GSR PPIA NAPA MAPKAPK3 ATP6V0A1 GMDS SEMA4C GP1BB GLA PAK2 HSD17B10 UBE2O ACSS1 GANAB FHL1 RAC1 CDC42BPB STX11 PSMB1 MPO GNAI3 ECM1 PGK1 VTN RAB18 PSMB7 SH3GLB1 ARPC2 MYLK LGALS1 SEPTIN9 ATP2A3 AP1S2 RAB8A TMT1A CALR DNM1L RAP2B ARPC1B SERPINF2 PSMD7 ATP2A2 SCAMP1 SPTAN1 LY6G6C PFKL ATP5F1A PSMD1 NHERF1 PDE5A ACTBL2 APOH ARPC1A PSMD12 ACTR1A JUP SNF8 ARPC4 PTP4A1 GYS1 GRK6 TGFB1 EHD3 PDLIM1 LANCL1 ACTR1B DNAJB6 YWHAZ SPTB USP9X LIMS1 SERPIND1 THOP1 GLUL TWF1 NPEPL1 ADAM10 EPB41 ELMO2 SCAMP2 CD5L CD109 C5 DPP3 ATP6V1D HYOU1 CCT8 ARHGEF2 PYGB CD200 VCP ACHE CD99 CAT STXBP2 PSMB4 RALB TXNDC9 PPP1CC OTUD6B USP5 AHSG SLC2A3 MYL6B GUSB P2RX1 SERPINA1 DDX3X SDF2L1 GDI2 CHI3L1 TIMP3 PFKP NMNAT3 GP1BA NBEA GRB2 EIF3H DNM3 RAB11B ATP6V1H SDHA PPBP PRPSAP1 WNK4 CD40LG MT-CO2 GNAI2 UBA1 NAP1L4 CFL1 AMBP FLOT1 PLG CLASP1 GNA11 AQP1 GPD2 PSME2 ATP5F1C VPS26A TUBA8 MTHFD1 HPSE PSMA1 EIF2S3 PA2G4 PSTPIP1 ITGA2B ATP6V0D1 FLII DPYSL3 PSMD13 TPI1 DCTN4 RENBP TUFM FAT2 CNN2 STOM SRC GPX3 PIK3R1 RAP2A DDB1 GNB5 PIP4K2A GMPR2 HSP90AB1 IQGAP1 PRKCD TTR GOT1 PYGL HNRNPH1 TIMP2 EIF3E MAP2K1 SCAMP3 HSP90B1 CYBRD1 UGP2 ICAM2 TLR9 FDPS ITGA2 DCTN2 TCP1 STIP1 LTF PCBP1 MATK ENDOD1 GALK1 CCL23 CA1 CYFIP1 COPG1 ACTN1 RUVBL2 HSPA8 AP2A1 RTN3 SELP CYRIB CORO1C TAOK3 GNPDA1 SERPINC1 IQGAP2 FERMT2 PHB2 RAB1A ST13 ERP29 GYPA GSPT1 PSMB3 PLP2 PSMD11 TNIK PTGS1 MAPK14 PSMD14 M6PR PSMA7 SRI ATP6V1E1 VAMP7 ZDHHC20 RALA MVP CD47 BID PGAM5 COPG2 MYCT1 KLKB1 VPS29 SLC16A7 WARS1 GP9 CPNE1 PSMD2 VDAC2 PDCD6 ACADS FERMT3 PRKCSH CPNE3 PSMD4 STAT6 BSG LYN IDH1 ESD CAPN1 GUCY1B1 GATM RNF170 CAD CAPZB BAX ATIC YWHAB BLMH PSMD3 FGB SERPINA4 PDHB UPP1 ACTR10 HK1 CNP ACTR2 FBLN2 PSMA2 GSTP1 PSMD6 UXS1 TPM1 ACOT7 DNPEP SLC25A5 ALAD BCR TUBB UNC13D GNAS NINL VPS28 TRPC6 GSN GCLM RSU1 LTBP1 SLC3A2 SERPINI1 PARK7 CCDC138 LASP1 PROS1 SYTL4 THBS1 RNH1 PSMB2 PITRM1 NACA ANGPT1 RAB10 HEXB CD38 PPM1F MAVS CP LTA4H VARS1 PDCD6IP RPS27A KPNB1 PTPRJ AP1M1 GNPDA2 RHOA GC NBEAL2 HECTD3 KALRN NIBAN2 FGG SLC25A3 SKAP2 KNG1 GSTK1 MGST3 PDLIM5 MAPK1 COPS3 DYNC1I2 NME1 SHMT1 GNA13 PKM VDAC1 PADI3 WASF2 GDI1 DNAJB1 HCLS1 EEF1B2 PIGR CAPZA2 ACTN4 GOT2 SLC25A11 SLC44A1 SPTLC1 HPRT1 TAGLN2 VAMP8 ATG3 NPEPPS ALDOC TRAPPC6B LAMTOR1 OXR1 DNAJA1 PSMD9 EEF1G NCKAP1 C1QC VPS35 TPP1 EIF4A1 FARP1 SLC6A4 CAND1 PSMC1 RUVBL1 BIN1 ETFB DPP7 RAB2A DNASE1L1 FBLN1 SERPINE2 SPTA1 SFXN1 NHLRC2 STK38 STAT3 DOK3 MIOX SUCLG2 NAPG EGF TRIM9 STIM1 PGD TPM4 PLEK APOE CRK LY6G6F PHB1 ZYX TMEM9B IGF2 CAMK2D CNPY3 SEPTIN7 CCT2 NIPBL SND1 CTSC LDHB RASA3 PLXNB3 TMOD3 SEPTIN6 CYB5A XPO1 PTGR1 TGFB1I1 CD226 TTLL12 SYK PDCD10 TLN2 YWHAQ COPA CAB39L GNB4 HPCAL1 SH3KBP1 RANBP10 FUCA1 CALU MAN2B1 EIF3B SLC4A1 PSMC2 CLEC3B HSPE1 COPS5 FN1 TAPBP CIB1 PIN1 MFAP4 GLG1 ARRB1 KRT10 TRAPPC3 CAPG CCN1 PIK3C2B CLIC1 SDF2 RPS3 MYL6 TUBB1 PGAM1 FYCO1 MARCKS ENO1 CHMP6 F13A1 ADCY6 SQSTM1 BTK ATP6V1A DARS1 RAB7A TKT LPP STX4 AHCY DNM2 CYC1 C3 ATP1A1 CD37 TTYH3 COPS8 TMX1 PARVB PRKCA ARL8B CANX CA2 GYPC TBXAS1 AKR1A1 VTA1 SRGN DYNC1LI1 PFDN5 KIF2A MDH2 GNAQ F11R INPP5D GAPDH EMILIN1 SIRT5 SYNE1 WDR44 RAP1A MAPRE1 AMPD2 SEPTIN11 PLEKHA5 CHMP4B MSN ATL3 SSC5D BIN2 EPS15 PPP1R12A VPS37C MEMO1 APOA1 DSP MTSS1 ITGAV SNX4

Column: pone.0224891.s010.xlsx-D1_Soluble_Rerun_D1SR-Gene_Symbol
Caption: Protein raw data files.All protein raw data files generated from Dog 1 (D1).(XLSX)  Click here for additional data file
Genes (715): VPS28 IPO5 NACA CCT5 CFB TAGLN2 YWHAE PDLIM1 RAB4A GNB5 SNX9 GSPT1 AK1 SUCLG1 THOP1 CRKL COTL1 ARHGDIA NCK2 CPB2 TUBB1 C1QC DCTN1 PDCD6IP SELENBP1 YWHAB P4HB PGK1 MDH2 HEXB RRAS PTPN6 HAGH SIRT5 CS RGS18 TIMP1 AP1B1 SNF8 RAB11A TBCB ACO2 UMPS ANXA5 CELF2 HSPD1 PSMG3 APRT AARS1 DAP UBE2K NRCAM WDR1 RAD23A UBE2D2 PRDX1 ST6GAL1 HYI PTP4A1 FBLN5 PRKAG1 ALB ESAM FGR TGFB1 CPNE3 COCH SYNE1 GMPPB ALDH9A1 CD83 DAPP1 PGM2 RANBP1 QDPR GCHFR PLG PGLS PPP2CA CALR EPS15 NDRG3 SERPINF1 WAS CLIC1 PARVB GP1BA HCLS1 YWHAG GALK1 ADK NQO1 PSMD10 PEPD SHMT1 CPNE1 VPS25 PAIP1 MAP2K1 AP3D1 ALDH2 PAFAH1B1 PSMA2 LXN VPS35 LTA4H ACADS GPX1 EEF1B2 ACTA1 SCPEP1 GSK3B ERP29 GPI MTHFD1 MAT2B PNP HINT1 WASF2 PDCD5 RGS10 MAPK9 ACAT2 CFI WARS1 FHOD1 TUBA4A AGT TIMP2 OSTF1 DPP3 CORO1A TTR DARS1 AMBP RAB1A NIT2 SEMA4B KRT10 C5 SOD1 SUGT1 LACTB2 EGF GSS VWF STUB1 EIF4B PLOD1 GOT1 APOA1 ATP5F1B EZR MAT2A PTS PGAM1 GLG1 AHCY ARPC4 SMG7 PURA RAP1GDS1 TXNDC5 ATP6V1A ECHS1 GNPDA1 F11R B2M TPM1 ALDOC UNC13D PKM UGP2 GDI2 PSMB3 FABP3 DPYSL2 LDHB BZW1 TXNRD1 DPP7 PLEK NSFL1C DNM2 ETF1 SH3BGRL CD44 ALDH16A1 PRDX5 BLMH SHPK HSPA8 CNN2 MFAP4 MAPRE1 CYRIB ACO1 YARS1 CLASP1 NUB1 RASGRP2 CLTC UBE2O BLVRB LRG1 SLC27A2 SERPINF2 DCTN2 FHL1 SKIC8 MOB1B HPX ISYNA1 S100A8 UROS AKT3 BTK MAPRE2 FLNC HPCAL1 ARHGAP18 SND1 CAND1 C7 TFPI ACTC1 MLEC XPNPEP1 MYH9 EFNB1 CSK TPI1 RPS21 PPIC PPP3CA HARS1 SERPINE1 TCP1 SPTBN1 PPIL3 CASS4 PSMC3 D2HGDH GLO1 ITIH4 FBLN2 CLIC2 MAP2K2 HSP90B1 TMOD3 PSMD9 TXNL1 MDH1 GNS DLD CCT2 PPM1F WDR13 ITGA2B COL5A2 CAPZA1 SSC5D CBX3 PDIA5 ITPR2 FETUB PPIB GRB2 KNG1 TUBB3 CCT3 PGD GUSB TFG LY6G6F PDIA6 ENDOD1 KIF2A VARS1 ZFHX2 PLS1 EML2 TIMP3 SERPINH1 ENO1 UCHL3 ITGB3 NPEPPS ACSS1 ACSS2 F13A1 GSK3A C3 HSPH1 EIF4A2 CCT8 USP5 PDCD10 PAK2 CAB39 BIN2 NUDC ATG5 STXBP2 TUBA8 BID PSMA1 USP14 PPP1CA PREP EIF3B HDDC3 PSMB1 CST6 LTF ESD MPST CYFIP1 SERPINA4 RAN GLRX3 CA1 PIWIL4 ALDOA FDPS SERPINB9 FERMT2 SCRN2 ADSL CORO1C FN1 FKBP4 AKR1E2 ATP6V1B2 MYL6 CASP3 AP1S1 PPBP HSP90AA1 PPIA PFKP CFL1 PGM3 CNDP2 PRKG1 STIP1 RASA3 RAP1B ACTR2 VCL CD14 CDC42BPB PARK7 AGL NME1 HPRT1 MATK FNTA PIR FH PSMB8 GANAB EPDR1 GSN RENBP PPP1R12A FASN FLII LANCL1 DLG3 GMFG SEPTIN7 GLA FLNA LIMS1 TPT1 SEPTIN9 COPG2 LOXL3 ATIC IL18 ACLY MPI ADPGK STRN PYGB PADI3 ARHGDIB UROD FBLN1 THBS1 ADSS2 ENTPD6 PCBP3 NAP1L4 EIF5 GLOD4 CAPZA2 SERPINI1 RAB7A SH3BGRL3 ERP44 VASP APPL1 NRP1 HSPE1 EMILIN1 ACTR1A ACAT1 PDIA3 FUCA2 PPP2R2A MICAL1 PLCB3 CNPY3 CD109 CAPN1 VASH1 IMPA1 PRDX3 SEPTIN11 PIP4K2A PSTPIP1 NME2 GP6 PSAP CSE1L SERPINA1 APOE DSTN DBNL EFHD2 RNH1 GOT2 GLUD1 SOD2 TWF1 ADH5 ST13 EMC1 PGM1 RAB14 SRC IQGAP1 VPS4B LASP1 NHERF1 PHPT1 ABAT SRGN GATM ATG2B BANF1 AKR1B1 GSR RAB27A PSMB4 EIF4E LYZ MAP4K4 DIAPH1 ILK ETFB DOK2 GABARAPL2 C8B AHSG PACSIN2 PRKAR2B ARPC1A GUCY1B1 SERPINE2 ANXA11 STRAP B4GALT1 HSPA5 SUPT5H SH3GLB1 PFDN2 MTAP SYTL4 EHBP1L1 EFEMP1 YWHAZ TKT AKR1A1 MAPKAPK3 CFD CKMT2 IDH2 PPID SEPTIN6 GLRX SPTAN1 PFDN5 SELP DBI LTBP1 RNPEP DYNLT3 VAMP7 DNM1L NIF3L1 PDE5A FSCN1 EEF1G CPPED1 SKAP2 BROX EIF6 MMRN1 TAOK3 YWHAQ PSMD5 ACOT7 PYGL GALK2 ARRB1 ITGA2 BIN1 ECM1 CARS1 HSPA9 SIAE ARPC1B STAT3 ARPC2 GDI1 EIF5A EIF3L LMAN2 KRT24 CA2 CAT SERPINC1 RDX GAPDH PCOLCE SNX6 RAC1 PRKACA KLKB1 MAPK14 SH3KBP1 NID1 CTSD CTSB TPM4 G6PD TUBB CAP1 DDB1 ARPC5 RPS27A DYNC1I2 EHD3 BAX MYL9 LAP3 TIPRL CYB5R3 ABRACL SNX4 PLTP NAA10 PCBP1 FGG PA2G4 POGLUT1 FN3KRP RSU1 PEBP1 CP PTGR1 ACTN4 PROS1 ALAD ACTBL2 KALRN UBAP1 PTPN12 FAM184A DCXR CALU EIF2S1 NAPA FABP5 GMDS KPNB1 FGA IQGAP2 STRADA HSP90AB1 VCP PSMA3 PPIL1 ESYT1 CD84 CAPZB VPS26A SHC1 ARHGAP1 GNAI2 PSMA6 GMPR VAPB HYOU1 GPX3 MTPN ACYP2 NT5DC1 PSME2 DCTN3 CRK ARIH2 NAP1L1 CAB39L LCMT1 CRLF3 NANS CMPK1 IPO9 MYLK DYNLL2 PPP5C FUCA1 PRKCSH TNPO1 LCP1 FGB APOH PSMA7 MGAT1 HNRNPH1 SUCLG2 APEH DIABLO UBE2V1 VTN RBP4 PDLIM5 NUDT4 GLUL TPM2 TPP1 PDCL3 UBA1 VPS29 AARSD1 MSN GSTP1 ACAP2 PDIA4 STK24 IPO7 PRSS57 MAPK1 NARS1 AGA AZGP1 TARS1 FKBP1A UBE2V2 TPM3 PFKL CAPG ACY1 HK1 INPP1 GALNT2 OLA1 NLRP1 TATDN1 PRDX6 PRKCB UBA3 PTGES3 CDC37 TAGLN RBKS ENOPH1 PSPH CYTH1 DHDH IDH1 NHLRC2 LYN ADA SDF4 MEMO1 TPK1 FTH1 LGALS1 PSME1 EIF2S3 EHD4 OXCT1 ACTN1 NAGA HPSE CAMK1 HSPA4 PIP4K2B TUBB6 TTLL12 YWHAH EIF4A1 ZNF518A GC CCL23 HNRNPK CASP6 FERMT3 CRYL1 ZYX
